Paper: PMC11886429
Source: Rummagene, which extracts columns of genes from supplementary tables. Genes are given as human symbols even where the study used another organism, and not in the table's order.

Column: ao4c09071_si_002.xlsx-Table_S1-Table_S1_The_corresponding_240_GT-related_genes_were_sourced_from_previous_studies
Genes (223): PIGM EOGT ST6GALNAC3 GALNT2 ST8SIA3 ALG11 POMT1 GLB1 GLA ST6GALNAC5 FUCA1 GALNT11 GCNT3 FUT2 PYGL ST8SIA4 PIGB DPAGT1 RPN1 B3GAT1 B4GALT3 GAL ALG10 ST6GAL1 B3GAT3 ST6GALNAC6 ALG13 GYS1 ALG1L2 STT3A QTMAN ST6GALNAC2 B4GALT6 FUT7 NEU3 B3GALT1 POFUT3 GXYLT2 MANBA UGT2B7 ABO CERCAM GALNT8 GALNT9 FUT6 FUT3 B3GALNT2 POGLUT1 QTGAL UGT2B15 GALNT4 MGAT5B ST8SIA6 ALG14 GGTA1 EIF2B5 PIGV LARGE1 FUT1 ALG10B GALNT15 ST3GAL3 A3GALT2 GALNT13 GALNT18 ST8SIA2 FUT9 COLGALT1 MAN1A1 ALG1 GALNTL5 GALNT14 B4GALNT3 PIGH MAN1C1 B4GALT2 ST8SIA1 UGGT1 ST6GAL2 POMT2 GALNT16 DPM2 CHSY3 UGT2B10 FUT4 GCNT4 B3GNT2 GCNT7 A4GALT B3GALNT1 PIGY MAN2A1 COLGALT2 CHSY1 RPN2 ST3GAL1 B4GALNT2 POFUT2 UGT2B17 MGAT1 ALG6 B3GALT2 GYS2 RFNG CHPF2 CHPF B4GALT1 EIF2B3 GLT6D1 C1GALT1 GXYLT1 CSGALNACT2 PYGM MAN2A2 OGT NAGA B3GNT5 PIGA ST3GAL6 EXT2 PYGB DDOST B4GALT7 ALG3 PIGX GALNT1 UGCG NEU4 B3GNT4 ST3GAL4 GALNT6 FUCA2 UGT2B28 STT3B POFUT4 UGT1A8 FUT8 B3GNT3 ST6GALNAC1 POGLUT3 POFUT1 UGT3A1 B4GALT4 NEU1 GALC UGT2B4 A4GNT ALG5 DAD1 LARGE2 HAS3 UGT1A6 B4GALNT4 UGGT2 MGAT4B ST8SIA5 MGAT4C PLOD3 GALNT5 B3GNT6 ST3GAL2 UGT3A2 UGT8 XYLT2 HAS1 GALNT12 PIGC B3GALT6 GALNTL6 DPM3 FUT5 UGT2A1 EXTL3 GALNT17 MAN1B1 GBGT1 ALG8 DPM1 XXYLT1 EXTL1 GALNT10 MAN1A2 GYG2 ST6GALNAC4 B3GNT7 CSGALNACT1 GALNT3 GYG1 GALT B4GALT5 MGAT2 GCNT1 B3GNT9 PIGQ GLT8D2 B4GALNT1 GALNT7 PIGZ EXTL2 POMGNT1 EXT1 B3GLCT GLT1D1 B3GNT8 MGAT5 LFNG B3GALT5 MFNG C1GALT1C1 GCNT2 POGLUT2 MGAT4A ALG9 MGAT3 ALG2 XYLT1 ALG12 UGT2B11 POMGNT2 NEU2 B3GALT4 ST3GAL5 PIGP

Column: ao4c09071_si_002.xlsx-Table_S4-Table_S4_51_differentially_expressed_GT-related_genes_obtained_from_TCGA_cohort
Genes (50): MAN1C1 ST3GAL2 EOGT ST6GALNAC1 GLT1D1 FUT5 GCNT3 B3GNT3 POGLUT3 CSGALNACT2 HAS1 UGT3A1 GALNT13 ST6GALNAC3 B3GNT9 POMGNT2 GALNT15 GALNT6 B3GALT2 GALNT9 FUT7 B3GNT4 UGT2B11 ST8SIA2 FUT3 ABO PYGM GALNT14 FUT2 GALNT18 MAN1A1 CSGALNACT1 MFNG GLT8D2 B4GALNT2 B4GALT1 EXTL1 GCNT4 ST3GAL5 CHSY3 ST6GAL2 GALNT5 GAL ST8SIA1 GCNT2 XYLT1 B4GALT6 UGT1A6 ALG3 UGT3A2

Column: ao4c09071_si_002.xlsx-Table_S5-Unnamed_1
Genes (199): RPN1 C1GALT1C1 HAS1 GAL FUCA1 NEU4 PLOD3 ALG10B GXYLT2 ST8SIA5 MGAT5 POGLUT2 ST3GAL6 GALNT13 PIGP POGLUT3 UGT2B7 EIF2B5 PIGX DDOST FUT1 GYS1 UGT1A6 STT3B B4GALNT4 PIGA RPN2 GXYLT1 GLB1 UGT3A2 GALNTL5 DAD1 B4GALT1 QTMAN MGAT4B NEU1 GLT8D2 UGGT2 ALG6 ALG12 FUCA2 FUT9 COLGALT1 B4GALT5 GALNT12 ALG10 GCNT4 EXT1 GCNT3 GYG1 GALNT1 UGT1A8 FUT8 POFUT4 ST3GAL4 B4GALT6 ST8SIA1 XYLT2 GBGT1 GALNT7 MFNG GALNT11 B3GNT8 PIGH MAN2A2 ST3GAL2 B4GALT7 ALG1 GALNT6 B3GALNT1 ALG8 ALG13 POFUT2 PIGZ B3GALT5 MAN2A1 B3GNT3 GALNT18 QTGAL B3GALT4 ST6GAL2 B3GAT3 ST6GALNAC5 EXT2 A4GNT MGAT1 UGGT1 UGT2B11 GCNT2 ALG2 POMGNT2 PIGM CHPF POGLUT1 MGAT5B B3GNT5 ST6GALNAC2 COLGALT2 GALNT14 EIF2B3 FUT4 POMT1 B4GALT3 ST6GALNAC3 OGT GALT GCNT7 ST6GAL1 B4GALT4 FUT2 DPM3 ALG5 GLA PIGQ RFNG B3GALT6 CSGALNACT1 DPM1 MANBA GALC GALNT8 UGT2B17 UGCG POMT2 ALG14 GGTA1 PIGV B4GALNT3 GALNT9 ST8SIA4 GALNT5 NEU3 GALNT16 B4GALNT2 NAGA MAN1A2 B3GNT9 FUT5 FUT6 C1GALT1 POFUT3 ALG9 GLT1D1 CHPF2 DPAGT1 FUT3 ST8SIA6 ST8SIA2 MAN1B1 PYGB PIGC A3GALT2 LFNG GALNT3 DPM2 POMGNT1 PYGM GALNTL6 MGAT4A GALNT2 CHSY1 XXYLT1 ST6GALNAC6 EOGT ALG3 UGT3A1 MGAT4C MAN1A1 MGAT3 CHSY3 GCNT1 GALNT15 CSGALNACT2 B3GNT6 UGT8 ST3GAL3 GLT6D1 ALG1L2 STT3A B4GALT2 FUT7 B3GALNT2 ST6GALNAC1 GYG2 EXTL3 UGT2B15 POFUT1 MGAT2 GALNT10 B3GNT2 MAN1C1 ST3GAL5 EXTL1 ST8SIA3 B3GALT2 ST3GAL1 XYLT1 PIGB EXTL2
